Gene lists read by software from the paper's tables and supplementary files (Rummagene). Names were converted to human gene symbols, whatever the organism studied; row order is not kept.

Genes (10): ADAMTSL4, ALPK2, AMBN, AMER2, APELA, ATP2B1, ATP2C2, BMPER, BNC1, BNC2
Column: 44320_2025_151_MOESM1_ESM.pdf-22-User_ID; 44320_2025_151_MOESM1_ESM.pdf-22-Gene_Symbol

Genes (10): COA1, COX17, DMAC1, NDUFA5, NDUFAF2, NDUFAF4, NDUFAF8, NDUFB2, NDUFB3, NDUFB6
Column: 44320_2025_151_MOESM1_ESM.pdf-25-User_ID; 44320_2025_151_MOESM1_ESM.pdf-25-Gene_Symbol

Genes (102): ABCB8, AGL, AK4, ALX1, APELA, APOBEC3B, ASRGL1, BARD1, CAAP1, CACNA2D2, CENPS-CORT, CHD1L, CHORDC1, CR1L, CTH, DCPH1, DENND2A, DENR, DERA, DNAJB4, DNAJC15, EIF3B, EIF3K, ENSA, ENTPD6, EPHA7, ERCC4, FAAH2, GALNT8, HSBP1L1, HYOU1, KCTD7, KIF9, KLRG2, KRABD2, LDHB, LDLRAP1, MMP24OS, MRPL20, MRS2, MRTFA, MSTO1, NBAS, NBPF11, NBPF15, NBPF8, NBPF9, NCBP2, NDUFAB1, NSMAF, PACSIN1, PEMT, PFKP, PLSCR1, PRDX4, PRODH, PSMC4, PTAR1, PUF60, PYGB, RANBP2, RBM8A, RIC8A, RND2, RPUSD3, RRP12, SDHC, SEMA4A, SERPINB9, SLC35A5, SLC35F6, SLC3A2, SLC60A2, SMIM10L2A, SMNDC1, SNX2, SNX8, SPTB, STOM, TBC1D23, TCP11L1, TIMM50, TMCC1, TMEM41B, TRIM38, TRIML2, UQCRH, USP33, VAV2, WBP1L, WDHD1, ZC3H15, ZNF121, ZNF146, ZNF517, ZNF527, ZNF565, ZNF578, ZNF649, ZNF681, ZNF701, ZNF90
Column: 44320_2025_151_MOESM6_ESM.xlsx-Dataset_EV4-Dataset_EV4_-_Normalized_expression_values_TPM_of_expressed_genes_near_accessible_human-specific_SVAs_and_LTR5HS

Paper: PMC12673149
